Paper: PMC10308376 (part 2 of 2)
Gene lists read by software from the paper's tables and supplementary files (Rummagene). Names were converted to human gene symbols, whatever the organism studied; row order is not kept.

Column: Table_3.XLSX-Table_S3-Unnamed_1
Caption: and identified 95 upregulated and 37 downregulated transcripts in AD samples (Supplementary Figure 1A, **Supplementary Table 3**)  Click here for additional data file
Genes (113): ACSL1, ACSS3, ACVRL1, ADGRB2, ADGRL2, ADORA2A, AKIP1, AKT1S1, ANKRD12, APOL3, ARAP3, ARHGAP23, B9D1, C2, CARHSP1, CNOT2, CNOT9, CSTF2, CTNND1, CYB5D1, CYP24A1, DDAH1, DLC1, DLL4, DNAH11, EGFL7, EHMT2, ENAH, EPN2, FBXO9, FOXO4, FUCA2, FURIN, GABRR2, GCLC, GPER1, GPRC5B, HIF3A, HRG, IL15, ILK, ISYNA1, KIAA0319, KIF13A, KIRREL2, KLF4, KLHL14, KLHL6, KRT15, LDLRAD3, LLGL2, MAP4K4, MECP2, MOK, MOV10L1, NAT9, P2RX6, PBRM1, PDE1C, PDIA6, PEX5L, PFKP, PHF21A, PIEZO2, PLAGL1, PLEKHF1, PNPT1, POLR2C, PPEF1, PROSER2, PYCR3, RALGPS1, RAPGEF3, RAPGEF5, RASL12, RFFL, RIF1, RPH3A, RSPH1, S100A4, SEMA3F, SEPTIN2, SEPTIN8, SHISA5, SLAMF6, SLC12A7, SLC4A11, SLC5A11, SLMAP, SMC4, SMTN, STARD10, STARD4, STAT4, STRADA, SUMO3, SYTL1, TAP2, TBC1D1, TBX3, TFR2, TLE4, TMBIM1, TNFAIP8, TNS1, TRIB2, TRPT1, TSC22D3, VDAC2, VWA7, WWTR1, ZFPL1, ZNF500

Column: Table_2.XLSX-Table_S2-Unnamed_1
Caption: Supplementary Table 1. In AsymAD samples, 135 upregulated and 144 downregulated transcripts were identified (**Supplementary Table 2**)  Click here for additional data file
Genes (249): ABHD3, ABTB3, ACBD6, ACSBG1, ACSL6, ACSM3, ACTG1, ACTN4, ACYP1, ADIPOR1, AFG2A, ALDH1A2, ANKS1B, AP1G1, APBA2, ARF4, ARID4B, ARL16, ASB3, ATL2, ATP1B3, ATP2C1, ATXN1, B4GALNT1, BMP5, BRD2, C1GALT1, C2CD2, C3orf52, C4A, C4B, CAMK2A, CAMKV, CAPN2, CARMIL1, CCT8, CD200, CDH11, CENPV, CFAP74, CHMP7, CIRBP, CITED2, CIZ1, COL1A2, COL9A1, CSNK1D, CYRIB, D2HGDH, DACT3, DCTD, DDR1, DDX39B, DKK3, DOCK6, DYNLT5, EMD, ENDOV, EPS8L2, ESR1, EVL, FAAP100, FAM174A, FGF13, FHL1, FKBP15, FRMD4A, G6PD, GAA, GCA, GDA, GDPGP1, GGNBP2, GLRX5, GOLGA8A, GOLGA8B, GPRC5B, GRIN1, HADHB, HAPLN4, HDAC6, HDAC7, HDDC2, HEXB, HIF1A, IGFBP7, INSIG1, KLF7, KTN1, LDLR, LPGAT1, LRRC3B, LTF, LUC7L, LYSMD3, LZTS2, MAGI3, MAGIX, MAMLD1, MAP3K7, MAP7D1, MAPK8, MAT2B, MDK, MEPCE, METTL13, MIX23, MOV10, MPV17L2, MREG, MT1F, MT1G, MTHFD2L, NAP1L3, NEMF, NFKBIZ, NHERF1, NQO1, NRXN3, NUP54, NXF1, OLAH, OPN4, OSBPL8, OTOGL, P2RX5, PAQR4, PAQR8, PASK, PCCB, PDCD2, PDCD6, PDZRN3, PEDS1, PFKL, PGK1, PHC1, PHF11, PHKG1, PLAA, POC1B, POLR2J3, PPP6R3, PRPF38A, QRFPR, R3HDM2, RAB1A, RAB3GAP2, RAB4A, RAB6A, RABL2B, RABL6, RAD52, RAI2, RBM33, RBPMS, RDX, RGMB, RGN, RGS22, RIC1, RIMS1, RIPOR3, RMDN3, RNF128, RNF31, RPRD1A, RUVBL1, RWDD1, SAMD11, SARAF, SCN5A, SEL1L3, SEPHS1, SETMAR, SEZ6, SF1, SH2D1A, SIGIRR, SIGLEC1, SIX2, SKA3, SKIC8, SLC25A17, SLC29A2, SLC35A3, SLC35F5, SLC41A3, SLC45A2, SMG7, SNX5, SP100, SPCS1, SRPX, SRSF8, SS18L1, ST6GALNAC2, ST6GALNAC6, STX10, SUMF2, SUMO3, SURF4, SWAP70, SYT7, TAOK3, TAP2, TBC1D22A, TEAD1, TM7SF2, TM7SF3, TMBIM1, TMEM14C, TMEM250, TMEM255A, TOLLIP, TOR1AIP1, TRAPPC13, TRIM32, TRPC1, TRPT1, TRPV4, TSHZ1, TTC28, TYK2, UBA2, UBAC1, UBXN4, UGP2, UNG, UROS, USP21, USP49, VASP, VDAC2, VPS50, WDR1, WTAP, XIAP, YTHDF3, YWHAE, ZBED5, ZC3H13, ZFAND4, ZNF608, ZNF664, ZNF672, ZNF875, ZNG1F, ZSWIM7

Column: Table_1.XLSX-Table_S1-Unnamed_1
Caption: transcripts were identified in AD samples compared to non-demented control samples (Figure 1D and **Supplementary Table 1**)  Click here for additional data file
Genes (1860): A2ML1, AAGAB, AARSD1, AASDH, ABAT, ABCA2, ABCA6, ABCA9, ABCC12, ABCC2, ABCC4, ABCG1, ABHD11, ABI1, ABI3, ABLIM2, ABTB3, ACAD10, ACAD8, ACAP3, ACBD4, ACCS, ACE, ACHE, ACOX2, ACSL1, ACSL6, ACSM1, ACTG1, ACTN1, ACTN2, ACTN4, ACTR10, ACTR2, ACTR3B, ACVR2A, ADA, ADAM10, ADAM11, ADAM15, ADAM17, ADAM22, ADAM33, ADAMTSL1, ADCYAP1, ADD1, ADGRA3, ADGRB2, ADGRD1, ADGRE2, ADGRG1, ADGRG2, ADGRL2, ADGRL3, ADIPOR1, ADPGK, ADPRH, ADTRP, AFAP1, AFDN, AFG2A, AGAP1, AGBL5, AGK, AGPAT3, AGRN, AGTR1, AHCTF1, AHCY, AHCYL2, AHDC1, AHNAK2, AK5, AKAIN1, AKAP5, AKR1C2, ALDH4A1, ALDH6A1, ALG13, ALKBH3, ALS2, ALS2CL, AMACR, AMBP, AMBRA1, AMFR, AMN1, AMOTL2, AMPD2, AMT, ANGPT2, ANKHD1, ANKRD13C, ANKRD30A, ANKRD42, ANKRD46, ANKRD53, ANKRD6, ANKRD61, ANKS1B, ANP32E, ANPEP, ANXA2, ANXA7, AOPEP, AOX1, AP2B1, AP2M1, AP4B1, AP4M1, AP4S1, APBA2, APBB1, APEH, APOBEC3D, APOL3, APOL5, APOLD1, APP, AQP10, AQP6, ARAP3, ARF3, ARFGAP1, ARFGEF1, ARGLU1, ARHGAP11B, ARHGAP17, ARHGAP20, ARHGAP21, ARHGAP26, ARHGAP39, ARHGAP9, ARHGEF1, ARHGEF10, ARHGEF11, ARHGEF2, ARHGEF35, ARHGEF7, ARHGEF9, ARL16, ARL5C, ARMC2, ARMC3, ARMC8, ARMCX5, ARMH1, ARMH4, ARMS2, ARPP21, ARSG, ASAP1, ASB13, ASB8, ASNS, ASPA, ASPH, ASPN, ASS1, ASTL, ATG12, ATG4B, ATG7, ATG9B, ATP11C, ATP13A2, ATP1B1, ATP1B3, ATP2A2, ATP2B1, ATP2B2, ATP2C1, ATP5MC2, ATP5MF-PTCD1, ATP5PB, ATP6AP2, ATP6V0A1, ATP6V0B, ATP6V1H, ATP8A1, ATPAF2, ATXN1, ATXN2, AZGP1, B2M, B4GALNT1, B4GALT6, B4GALT7, B9D1, BAG4, BBS2, BCL11A, BCL9, BCLAF1, BCR, BEST3, BEX2, BICRAL, BIN3, BKGD, BLCAP, BMP5, BNC2, BRCA2, BRCC3, BRD10, BRD9, BRPF3, BSCL2, BSG, BTBD10, BTF3, BTN3A2, BTRC, C11orf86, C1QTNF9, C1RL, C1orf226, C1orf87, C2CD5, C3orf52, C4A, C4B, C4orf36, C5orf22, C6orf118, C7orf25, C8orf34, C9orf152, C9orf72, CA10, CA12, CACNA1D, CACNA1G, CACNA2D2, CADM1, CADPS2, CALCB, CALHM6, CALML3, CAMK2A, CAMK2B, CAMK2D, CAMKK1, CAMKK2, CAMKV, CAMSAP1, CAMTA2, CAP2, CAPRIN2, CARD11, CASK, CASP12, CASP8, CAST, CAV3, CBFA2T3, CBX5, CCDC126, CCDC169, CCDC17, CCDC183, CCDC82, CCM2, CCN4, CCNA1, CCNB1, CCNB1IP1, CCNDBP1, CCNG2, CCNL2, CCNQ, CCNT2, CCT8, CD163, CD200, CD276, CD34, CD53, CD55, CD68, CD74, CD86, CD8A, CDC14A, CDC14B, CDC25B, CDC37L1, CDC42BPG, CDH18, CDH22, CDH23, CDH6, CDH8, CDK11A, CDK18, CDK19, CDK20, CDK5, CDKL1, CDKN2A, CDO1, CDR2, CEACAM1, CELF5, CEMIP, CENPV, CENPVL3, CEP350, CEP41, CEP43, CEP83, CES4A, CFAP44, CFAP45, CFAP47, CFAP61, CFAP91, CFB, CFLAR, CGREF1, CHCHD3, CHD9, CHL1, CHN1, CHRD, CHRDL2, CHTF8, CIDEB, CIMIP5, CIRBP, CISD1, CIT, CIZ1, CKAP5, CKMT1A, CKMT1B, CLASP2, CLCA4, CLDN12, CLDN7, CLEC10A, CLEC17A, CLEC4E, CLEC5A, CLIP2, CLN3, CLPTM1L, CLSPN, CLSTN3, CLTA, CLUL1, CMIP, CMTM3, CNGA1, CNNM1, CNOT12, CNOT8, CNOT9, COA1, COBLL1, COG1, COG5, COL16A1, COL1A2, COL3A1, COL6A2, COL7A1, COL9A1, COPG2, COPS4, COPS7A, COQ10B, CPEB1, CPEB3, CPLANE1, CPNE2, CPNE4, CPNE6, CPSF1, CPSF4, CPT1C, CRADD, CRAT, CREBBP, CREM, CRH, CRMP1, CRY1, CRYGN, CRYM, CSAG1, CSF1R, CSK, CSMD3, CSNK1D, CSNK2A1, CSTF2, CTBP2, CTDSP1, CTNNA1, CTNND1, CTNND2, CUEDC1, CUL2, CUX2, CXCL6, CXCR1, CXCR2, CXCR4, CXXC1, CXXC5, CYB561, CYP26B1, CYP3A5, CYRIB, CYTH2, DAAM1, DAAM2, DAB2IP, DAND5, DAPK1, DCAF11, DCN, DCTN4, DCUN1D5, DDB1, DDOST, DDR1, DDX11, DDX24, DDX4, DDX55, DEGS1, DENND5A, DEPDC5, DEPP1, DET1, DGKA, DGKB, DHRS11, DHRS2, DIABLO, DIS3, DISC1, DKKL1, DLD, DLEC1, DLEU7, DLG1, DLG3, DLGAP1, DLK2, DLX1, DLX4, DLX5, DLX6, DMD, DMXL1, DNAAF5, DNAH11, DNAH9, DNAJC10, DNAJC17, DNAJC6, DNASE1L3, DNM1L, DNM2, DOC2A, DOCK2, DOCK4, DOCK9, DOK1, DOP1A, DPF1, DPH1, DPP10, DPP6, DPPA4, DRD1, DSN1, DUS1L, DXO, DYNC1H1, DYNC1I2, DYNC2H1, DYNC2I1, DYNLT3, DYNLT5, DYSF, E2F2, E2F3, ECPAS, ECSIT, EDC3, EDEM3, EEF1D, EFCAB3, EFEMP1, EFNA3, EFR3A, EFTUD2, EGF, EGR3, EHMT2, EIF1AY, EIF2B5, EIF3H, EIF4A2, EIF4E3, EIF4G1, EIF5, EIF6, ELAPOR1, ELAVL2, ELAVL4, ELF2, ELMO1, ELMOD1, ELN, EMC1, EMC3, EML6, EMSY, ENAH, ENC1, ENO3, ENPP2, EPB41L1, EPB41L3, EPCIP, EPDR1, EPHB1, ERBB3, ERBIN, ERC2, ERCC3, ERCC6L, ERFE, ERH, ERI3, ESRP2, ESYT1, ETV2, ETV4, EVL, EWSR1, EXD2, EXD3, EXOG, EXOSC1, EYA2, F11, F2RL3, FAABTP, FAAP100, FADS6, FAHD2B, FAM107B, FAM111A, FAM114A2, FAM120B, FAM131A, FAM13A, FAM149A, FAM169A, FAM193A, FAM227B, FAM241B, FAM53C, FAM78B, FAM81A, FANCC, FAR2, FASTK, FAT1, FBLN1, FBXL2, FBXL8, FBXO11, FBXO3, FBXO44, FBXO5, FBXO9, FBXW11, FBXW4, FCER1A, FCF1, FCGR2A, FCGR2B, FCHSD1, FDPS, FGD3, FGD5, FGF12, FGF13, FGFR1, FGFR1OP2, FHL1, FHL5, FHOD3, FKBP10, FLACC1, FLYWCH1, FMN2, FMO1, FNDC11, FNTA, FOSL1, FOXA3, FOXD1, FOXD2, FOXD4L1, FOXL2NB, FOXO4, FOXP1, FOXP4, FOXRED2, FPGS, FPGT-TNNI3K, FPR3, FREM3, FRG1, FRMD4B, FRMPD2, FUBP3, FXR1, FXR2, FYB1, FYN, FZD10, FZR1, G3BP2, GAB1, GABRA1, GABRA2, GABRA5, GABRA6, GABRB2, GABRG2, GABRR2, GAD1, GALNT11, GALNT16, GAPT, GAPVD1, GATAD2A, GATB, GATD1, GBA1, GCA, GCK, GDA, GDAP1, GEM, GET1, GFAP, GFRA2, GFRA3, GGT7, GIPR, GJC1, GLCCI1, GLDN, GLI1, GLRA1, GLRA2, GLRB, GLS2, GLT8D2, GMPPB, GNAL, GNB1L, GNB5, GNE, GNG2, GOLGA8B, GORASP2, GOSR2, GP6, GPAT4, GPBAR1, GPBP1, GPC1, GPER1, GPHN, GPM6A, GPR137, GPR149, GPR158, GPR171, GPR61, GPR82, GPRASP3, GPRC5B, GPX4, GRAP2, GRB10, GRB14, GRIA1, GRIK1, GRIN2A, GRK6, GRK7, GRM1, GRM2, GSDMC, GSTP1, GUCY1B1, GULP1, GYS2, GZMB, H1-3, H2AC15, H2BC11, H4C15, HACE1, HACL1, HACL2, HAGHL, HAPLN1, HAPLN4, HAT1, HBS1L, HCN3, HECW1, HECW2, HENMT1, HEPH, HERC1, HERC4, HHIPL2, HID1, HIF3A, HIGD1A, HIKESHI, HIPK4, HLA-DOB, HLA-F, HLF, HLTF, HMGN1, HNRNPH1, HORMAD2, HOXB2, HOXB7, HR, HRG, HS6ST2, HSBP1, HSD11B2, HSD17B1, HSD17B12, HSD17B4, HSPB7, HTR2A, HTR3B, HTT, HYCC2, ICA1, ICA1L, ICMT, IDH3A, IFI16, IFITM5, IFRD1, IFT20, IFT81, IGSF8, IKBKB, IKZF4, IL15, IL18RAP, IL1RAPL2, IL20RA, IL32, ING2, ING3, ING5, INIP, INPP5D, INTS3, INTS7, IP6K3, IPCEF1, IPO5, IQCJ-SCHIP1, IQSEC1, IRAG2, IRF9, ISYNA1, ITFG1, ITGA5, ITGA8, ITGB1BP1, ITGB2, ITGBL1, ITPR1, ITPRID2, ITSN1, IVD, IWS1, IZUMO4, JADE1, JADE2, JKAMP, JPH2, JUP, KALRN, KANSL1L, KANSL3, KCNAB1, KCNC2, KCNH1, KCNH2, KCNIP1, KCNIP2, KCNIP4, KCNMB3, KCNQ2, KCNS1, KCNS3, KCNT1, KCNT2, KCTD1, KCTD13, KDM2A, KDM5C, KDM5D, KEL, KHDRBS3, KIAA0753, KIAA1217, KIDINS220, KIF12, KIF18A, KIF19, KIF21B, KIF9, KIFC3, KIRREL2, KITLG, KLC1, KLC2, KLHDC8A, KLHL14, KLHL2, KLHL20, KLHL6, KLHL9, KPNA1, KPNB1, KRR1, KRT15, KRT5, L1CAM, L3MBTL1, L3MBTL2, LAMP3, LANCL1, LARGE1, LARP4, LARS1, LAT2, LCAT, LCN6, LDHA, LEMD2, LGALS8, LGALS9, LHX6, LIG3, LIG4, LILRA2, LIMCH1, LIN37, LIN52, LIN54, LINGO1, LMLN, LMO7, LNPK, LONP2, LRCH1, LRCH3, LRIF1, LRP11, LRP3, LRRC27, LRRC61, LRRC8B, LRTM2, LRWD1, LSM6, LTBP1, LTBR, LTF, LUZP2, LYNX1, LYPD6B, LYRM1, LYSMD1, LYSMD4, LZTFL1, LZTS2, MACF1, MADD, MAFA, MAFF, MAGED2, MAGI1, MAGI2, MAGIX, MAL2, MAMDC4, MAN1C1, MAN2C1, MAP1B, MAP2, MAP3K12, MAP3K9, MAP4K4, MAPK10, MARF1, MAS1, MATCAP2, MATR3, MBD1, MBIP, MBNL2, MBP, MCF2L, MCHR2, MCM9, MCTP1, MDK, MED12, MED23, MEF2C, MEGF11, MELK, MELTF, MEPCE, METTL1, METTL15, METTL17, METTL18, MFAP2, MFAP3, MFSD1, MFSD11, MFSD6, MGAT1, MGST1, MIA2, MICAL2, MICALL1, MIX23, MLIP, MLLT10, MLPH, MLX, MLXIPL, MMP21, MMRN1, MNAT1, MOBP, MOSMO, MOV10L1, MPHOSPH9, MPP3, MPPE1, MPRIP, MPST, MPV17, MPV17L2, MRAS, MREG, MRNIP, MROH1, MROH8, MRPL16, MRPL28, MRPL30, MRPL37, MS4A14, MSMP, MSTO1, MT1F, MT1G, MT1H, MT1M, MTCL1, MTERF4, MTFR1L, MTHFD2L, MTHFR, MTRFR, MTUS1, MUC12, MUC5B, MUTYH, MX2, MYADM, MYCBP2, MYCBPAP, MYH10, MYLK3, MYO10, MYO16, MYO18A, MYO5A, MYOF, MYOM1, MYOT, MYRIP, MYT1L, N4BP1, N4BP2, NAA60, NACA, NAGPA, NANOS2, NAP1L4, NAPB, NAT9, NCALD, NCAM1, NCKIPSD, NCMAP, NCOA7, NCOR2, NDRG2, NDRG4, NDUFA10, NDUFA5, NDUFB9, NEBL, NECAB1, NEDD4L, NEK10, NELL1, NELL2, NETO2, NFASC, NFATC4, NFE2, NFE2L1, NFIC, NGEF, NGLY1, NHERF1, NHSL2, NIP7, NIPA2, NIT1, NLGN4Y, NLRC5, NLRP3, NLRX1, NMT1, NMU, NOL4, NOL8, NPC2, NPM2, NPNT, NPRL2, NPTN, NPY5R, NR1H3, NR3C1, NRCAM, NREP, NRG1, NRG4, NRP1, NRP2, NRSN2, NRXN1, NRXN3, NSF, NSG1, NSUN4, NSUN5, NT5C3B, NTAQ1, NTM, NTNG1, NUFIP2, NUMA1, NUP54, NXF1, NXN, NXPH1, NXPH2, OAT, OCIAD1, OCLN, ODC1, ODF1, OGA, OGDH, OGDHL, OGFOD3, OLAH, OLFM3, OLFML1, OPN3, OPN4, OR7A5, OR7C1, ORAI2, ORM1, ORMDL1, OSBP2, OSBPL10, OSBPL6, OSTC, OTOGL, OTUD4, OTUD5, OXR1, P2RX5, P4HA2, PA2G4, PABIR2, PABPC4, PABPC4L, PAFAH1B2, PAICS, PAK1, PAK6, PALM2AKAP2, PAM, PAPOLA, PAPSS1, PAQR3, PARL, PARN, PARP1, PARP2, PARP6, PASK, PAX6, PCDH11Y, PCDH9, PCDHA4, PCDHA5, PCGF3, PCK1, PCLO, PCSK2, PCSK6, PCYT2, PDCD6, PDE2A, PDE4A, PDE4B, PDE4DIP, PDE5A, PDGFB, PDHA1, PDIA6, PDIK1L, PDLIM7, PDP1, PDZD2, PEF1, PERM1, PES1, PEX5, PEX5L, PF4, PFKFB3, PFKP, PFN2, PGAP2, PGAP6, PGF, PHACTR1, PHAX, PHC1, PHF19, PHF20L1, PHKB, PHLDB2, PHYHD1, PICALM, PIDD1, PIERCE1, PIEZO2, PIGF, PIGG, PIGH, PIGO, PIGX, PIK3C3, PIK3R5, PIKFYVE, PILRB, PIP4K2C, PIP5K1A, PKD1, PKD1L2, PKM, PKN2, PKNOX1, PKP2, PLA2G15, PLAGL1, PLCB1, PLCD4, PLCH1, PLEKHA3, PLEKHA5, PLEKHB1, PLEKHG5, PLK2, PLPBP, PLS3, PLTP, PLXDC1, PLXNB1, PLXNC1, PMFBP1, PMPCB, PNMA2, PNOC, PODN, POGZ, POLN, POLR1B, POLR2B, POLR2C, POLR3H, POMT1, PPEF1, PPEF2, PPFIA2, PPFIBP2, PPIP5K2, PPM1N, PPP1R1A, PPP1R1C, PPP2CA, PPP2CB, PPP2R2A, PPP2R2B, PPP2R2C, PPP3CB, PPP4C, PPP4R3A, PPP5C, PPP6R2, PRAP1, PRCP, PREPL, PRICKLE1, PRKACB, PRKAG2, PRKCE, PRKCG, PRKCZ, PRLHR, PRNP, PROKR2, PRPF40A, PRPF40B, PRPS2, PRR16, PRRT2, PRTN3, PSD, PSD4, PSEN2, PSG1, PSMC6, PSMF1, PSTPIP1, PTCD1, PTCD3, PTCRA, PTDSS1, PTGES2, PTH2R, PTK2B, PTPN3, PTPN7, PTPRF, PTPRK, PTPRM, PTPRN, PTPRN2, PTPRO, PTPRR, PUM1, PUS3, PUS7, PVR, PXMP4, PXYLP1, PYCR3, PYY, QDPR, QRICH1, QRSL1, R3HDM1, R3HDM2, RAB18, RAB2A, RAB37, RAB3C, RAB42, RABL6, RAD23B, RAD51C, RAD51D, RAD9A, RADIL, RAET1G, RALB, RALYL, RAPGEF3, RAPGEF4, RAPGEF6, RAPSN, RASAL1, RASAL2, RASEF, RASGRP3, RASL12, RBBP8, RBBP8NL, RBFOX1, RBFOX2, RBM11, RBM24, RBM3, RBM4, RC3H2, RDH11, RDX, REEP1, REEP6, RELN, RENBP, RESF1, RET, RETREG1, RETREG2, RFK, RFX1, RGL1, RGN, RGS14, RGS4, RGS6, RGS8, RHOQ, RIMBP2, RIMKLA, RIMS1, RIMS2, RIN1, RIOK3, RIPOR3, RLIG1, RMDN1, RMDN3, RNF14, RNF141, RNF183, RNF213, RNF40, RNF41, RNF8, RNPS1, RORC, RPGR, RPH3A, RPN2, RPS4Y1, RPS6KC1, RPS6KL1, RRAD, RRM2, RSKR, RSPH1, RSPH3, RSPO2, RTCA, RTEL1, RTN3, RTN4, RUFY3, RUNDC3B, RUNX2, RYR1, S100A4, S100A5, S1PR5, SAE1, SAMD11, SAMD4A, SANBR, SATB1, SATB2, SBF2, SCAI, SCAMP1, SCARF1, SCEL, SCFD1, SCFD2, SCG3, SCN3A, SCN3B, SCN7A, SCRN1, SCRN2, SCTR, SDF4, SDR39U1, SEC16B, SEC61A2, SEMA4A, SEMA5B, SEPHS1, SERF2, SERGEF, SERHL2, SERPINA5, SERPINI1, SEZ6, SFTPA2, SFXN5, SGCE, SGIP1, SH2D1A, SH2D4A, SH2D5, SH2D6, SHANK2, SHBG, SHF, SHISA5, SHISA6, SHISA9, SHLD2, SHROOM2, SHROOM3, SHTN1, SIDT1, SIGIRR, SIGLEC1, SIGLEC11, SIPA1L1, SIRT3, SIX1, SIX2, SKIDA1, SKP1, SKP2, SLAMF6, SLC11A2, SLC12A3, SLC13A4, SLC16A3, SLC17A9, SLC25A14, SLC25A17, SLC25A22, SLC25A23, SLC25A27, SLC25A45, SLC25A48, SLC25A6, SLC26A7, SLC27A2, SLC27A6, SLC2A9, SLC30A3, SLC35D4, SLC37A4, SLC38A1, SLC38A2, SLC39A11, SLC3A2, SLC41A2, SLC41A3, SLC45A2, SLC46A1, SLC4A10, SLC4A11, SLC5A11, SLC60A1, SLC6A12, SLC6A17, SLC7A2, SLC9A1, SLC9A6, SLC9B2, SLC9D1, SLFN12, SLFNL1, SLIT2, SMAP1, SMARCA2, SMARCA4, SMARCC2, SMC1A, SMCHD1, SMIM11, SMIM14, SMYD2, SNAP91, SNCB, SNED1, SNRK, SNRPA1, SNRPD2, SNTG1, SNX10, SNX31, SOCS4, SORBS1, SORBS2, SOWAHB, SOX5, SOX6, SP100, SP110, SPAG9, SPATA1, SPEG, SPON2, SPRR2G, SQSTM1, SRD5A1, SRGAP1, SRPK2, SRPX, SRRM1, SRRM2, SRSF8, SS18L1, SSBP2, SSBP3, SSTR4, ST18, ST3GAL3, ST3GAL5, ST3GAL6, ST6GAL2, ST6GALNAC2, ST7L, ST8SIA1, ST8SIA5, STAG3, STAT1, STAU2, STEAP1, STIM1, STK16, STMN1, STRADA, STRBP, STX3, SULF1, SULT4A1, SUMF2, SURF4, SV2B, SVOP, SYBU, SYNE1, SYNGR1, SYNGR2, SYNJ1, SYNRG, SYS1, SYT12, SYT14, SYT5, SYT7, SYTL2, SYTL4, TACC1, TACC2, TACR1, TAF15, TAF1C, TAFA2, TANC1, TANC2, TANGO6, TARBP2, TARS2, TARS3, TATDN3, TAX1BP1, TBC1D13, TBC1D24, TBC1D25, TBC1D30, TBC1D3F, TBC1D5, TBPL1, TBX3, TBXAS1, TCEAL4, TCF20, TCF4, TCF7L2, TCP1, TCP11L2, TCTN2, TDO2, TEAD2, TEDC1, TENT4B, TFAP2A, TFDP2, TFEC, TFPI, TFR2, TGIF1, TH, THRA, THRB, THY1, TIA1, TKT, TLCD4, TLE4, TLK2, TLN2, TM6SF1, TM7SF2, TMA16, TMBIM6, TMC1, TMC4, TMC7, TMEM102, TMEM120B, TMEM126B, TMEM130, TMEM132A, TMEM132E, TMEM135, TMEM184C, TMEM215, TMEM222, TMEM236, TMEM268, TMEM273, TMEM41A, TMEM45A, TMEM71, TMEM9, TMEM92, TMPRSS5, TMSB4Y, TMTC2, TMX3, TNC, TNFRSF8, TNFSF12, TNNI2, TNPO1, TNPO2, TNRC6A, TNS1, TOE1, TOLLIP, TOM1, TOMM40L, TOP3A, TOR1AIP1, TOX2, TOX4, TPD52, TPD52L1, TPH2, TPM1, TPM3, TRAF3IP3, TRAIP, TRANK1, TRAPPC13, TRAPPC14, TRAPPC2, TRAPPC2L, TRDN, TRERF1, TRH, TRIM2, TRIM36, TRIM37, TRIM45, TRIM46, TRIM5, TRIM68, TRIM69, TRIO, TRMT9B, TRMU, TRO, TROAP, TRPC1, TRPM2, TRPM3, TRPV4, TSC22D2, TSC22D3, TSHZ2, TSLP, TSPAN10, TSPAN3, TSPAN32, TSPAN7, TSPAN9, TSPO, TTC3, TTC31, TTC38, TTC39A, TTLL3, TTN, TTYH1, TTYH3, TUBA8, TUBB1, TUBD1, TUBGCP4, TWF1, TXNDC15, TXNDC2, TXNRD1, TYRO3, TYRP1, TYW5, UBA5, UBE2D3, UBE2O, UBP1, UBXN8, UNC79, UNC80, UNG, UPB1, UROS, USP28, USP9Y, UTP23, UTY, VAMP1, VAV3, VDAC3, VEZT, VGLL3, VIPR1, VKORC1, VLDLR, VMP1, VNN1, VPS16, VPS26C, VPS41, VPS53, VPS8, VSNL1, VSTM2A, VTA1, VTI1A, VWA3A, VWA5A, VWA7, VWA8, VWC2L, WARS1, WDFY3, WDR17, WDR41, WDR54, WDR55, WDR64, WDR7, WDR75, WDR88, WDR89, WHR1, WIPF1, WIPI2, WNT8A, WSCD2, WWP1, WWTR1, XPO1, XYLT2, YES1, YIPF1, YIPF2, YIPF5, YME1L1, YWHAZ, ZBED5, ZBTB20, ZBTB38, ZBTB7C, ZC3H14, ZC4H2, ZCCHC2, ZCWPW1, ZDHHC17, ZDHHC7, ZFAND1, ZFAND2B, ZFAND3, ZFAND4, ZFAND5, ZFP1, ZFP37, ZFP64, ZFR2, ZFYVE19, ZFYVE9, ZIC4, ZKSCAN1, ZMIZ2, ZMYM3, ZMYM5, ZNF227, ZNF23, ZNF233, ZNF25, ZNF287, ZNF300, ZNF337, ZNF420, ZNF441, ZNF449, ZNF500, ZNF503, ZNF518B, ZNF532, ZNF540, ZNF568, ZNF577, ZNF592, ZNF655, ZNF692, ZNF793, ZNF85, ZNG1B, ZNG1E, ZSCAN30, ZSWIM7

Column: Table_6.XLSX-Table_S6-Unnamed_4
Caption: 103 transcripts exhibited decreased usage in AsymAD and AD, respectively (Figures 4B, C and **Supplementary Table 6**)  Click here for additional data file
Genes (300): AADAT, AANAT, ABLIM3, ABTB2, ADAMTSL1, ADORA1, AFAP1, AFG2A, AFG2B, AHCYL2, ALDH1A2, ALDH2, ALG2, ALKBH5, ANGPTL6, ANKRD33, ANXA7, APBA2, APOA2, APP, AQP9, ARHGAP28, ARHGAP39, ARHGEF25, ARID4B, ARMC3, ASAP2, ASB16, ATF2, ATF3, ATMIN, ATP1A1, AVL9, BATF2, BBC3, BCAR3, BCL11A, BGLAP, BZW2, C10orf105, C12orf42, C1QTNF5, C1orf122, C3orf52, CALCB, CALN1, CASP10, CD6, CDH7, CDK16, CDKN1C, CELF4, CFAP299, CFAP61, CIMIP6, CITED2, CLDN11, CMIP, CNNM1, COL9A1, COX18, CREB3L3, CREBZF, CRMP1, CUZD1, DACH1, DACT3, DDAH1, DGAT2, DHDH, DHRS2, DICER1, DISP2, DNM3, EDN3, EFEMP1, EFR3A, EIF3CL, EMX1, ENC1, EPAS1, EPS8, ETS1, FAM219A, FAM222A, FBXW7, FIGNL1, FIRRM, FOSB, FSCN1, GABRA1, GAD1, GDA, GDF10, GEM, GLRA2, GNE, GNS, GOLM1, GRB2, GRHL1, GRIK1, GRM4, GSE1, GSTM3, GTF3C4, GZMB, HBD, HDAC2, HECW2, HNRNPL, HNRNPUL1, HTR1E, HTR2A, IGDCC4, IGFN1, IMP3, INAVA, INSIG1, IQCJ-SCHIP1, ITFG1, ITGAV, JAKMIP1, JAM3, KCNAB1, KCNG3, KLHL7, LGALSL, LHX2, LMBRD1, LOC102724197, LONP1, LRRC3B, LRRC8A, LYSMD3, MAP3K1, MAP9, MAPRE2, MBTD1, MEMO1, MEST, METTL15, MFSD1, MINPP1, MOXD1, MSMP, MTMR4, MTTP, NADK, NAP1L3, NCAPH, NCEH1, NFATC1, NFIA, NLN, NOL4, NPB, NR2E1, NRL, NT5E, NTRK2, OPN4, OPRL1, OSBPL8, PACSIN2, PALLD, PAOX, PAQR8, PCDHA1, PCK2, PCYOX1L, PDE10A, PDE4C, PDLIM5, PEX11B, PFKP, PGRMC1, PHF8, PIGA, PITHD1, PKMYT1, PLAGL1, PLCH1, PLEKHA6, PLEKHG1, PLEKHG4B, PLOD2, PNOC, POLE2, PPEF1, PPIL1, PPM1G, PPP1R16B, PPP1R1C, PPP2R5D, PPP3CA, PRAP1, PRDM10, PROS1, PRRT1, PRTN3, PTPN20, PXDC1, PXDNL, RAB15, RAB23, RAB25, RAB3GAP1, RABGEF1, RBL2, RCBTB1, REEP1, RELN, RERG, RFX4, RGS17, RNF128, RNF170, RNF24, RPS4Y1, RTN1, RYR1, S100A14, S100A5, SAA2, SALL2, SCAF8, SCN8A, SH2D3C, SLBP, SLC16A9, SLC1A3, SLC22A9, SLC26A11, SLC27A2, SLC29A2, SLC3A1, SLC4A7, SLC60A1, SLC7A2, SMIM24, SNAP91, SNX10, SPAG6, SPATA22, SPON1, SPRN, SPSB4, SS18L1, SSPN, ST3GAL5, STAT5A, STK26, STXBP6, SULT4A1, SUMO3, SUPT5H, SYCP2, SYNPR, TBC1D26, TBCCD1, TBXA2R, TENT2, THBS4, TMC8, TMEM123, TMEM229B, TMEM255A, TNFRSF10B, TOX2, TP53INP2, TPST2, TRERF1, TRIM32, TUNAR, TYRP1, TYW5, UBAP1, UBE2E1, UBXN8, UNC5B, UNG, USP1, USP38, USP6NL, VCL, VDAC2, VLDLR, VWC2L, WDR93, WNT2B, XRN2, XYLB, YTHDF3, ZDHHC13, ZNF12, ZNF213, ZNF275, ZNF385B, ZNF500
